Paper: PMC6377439
Source: Rummagene, which extracts columns of genes from supplementary tables. Genes are given as human symbols even where the study used another organism, and not in the table's order.

Column: pey456.nxml--Gene
Caption: exogenous protease and diet nutrient density on jejunal gene expression is presented in Table **6**  Jejunal gene expression of broiler chickens in response to supplementation of diets of varying protein and amino acid density with a mono-component exogenous proteaseGenes1ATP1A1APNASCT1GLUT1GLUT2LAT1PepT1PepT2SIIL-18MUC2MUC5
Genes (10): ANPEP, ATP1A1, GAPDH, HMBS, IL18, MUC2, SI, SLC1A4, SLC2A1, SLC2A2

Column: pey456.nxml--Unnamed_0
Genes (8): ANPEP, ATP1A1, IL18, MUC2, SI, SLC1A4, SLC2A1, SLC2A2
